Paper: PMC12166740
Gene lists read by software from the paper's tables and supplementary files (Rummagene). Names were converted to human gene symbols, whatever the organism studied; row order is not kept.

Column: main.nxml-Table_3-Cytokine
Genes (7): IL7, IL5, IL6, IL17A, IL13, IL2, IL10
